Paper: PMC11513304
Gene lists read by software from the paper's tables and supplementary files (Rummagene). Names were converted to human gene symbols, whatever the organism studied; row order is not kept.

Column: fphar-15-1474898.nxml-TABLE_1-Gene
Genes (6): CLDN1 CLDN2 CXCL8 HPRT1 IL6 OCLN
